Paper: PMC8648793
Gene lists read by software from the paper's tables and supplementary files (Rummagene). Names were converted to human gene symbols, whatever the organism studied; row order is not kept.

Column: main.nxml--Unnamed_0; mmc4.xlsx-Sheet1-Unnamed_0; mmc1.xlsx-Sheet1-Code
Caption: followed by (E)-ocimene 4.299 %, (-)-4-terpineol 4.22 % and γ-terpinene 4.02 % (Summarized in **Table 2**)  The relative content of common volatile components in Chinese prickly ash samplesS1S2S3S4S5S6S7S8S9S10S11S12S13S14S15S16S17S18S19S20S21S22S23S24S25S26
Genes (14): RPS15, RPS23, RPS16, RPS25, RPS21, RPS5, PSMD1, RPS18, RPS24, RPS13, RPS20, RPS26, RPS19, RPS17
